Gene lists read by software from the paper's tables and supplementary files (Rummagene). Names were converted to human gene symbols, whatever the organism studied; row order is not kept.

Genes (62): NUTF2, PDCL, ZNF530, ARPC5L, TMEM218, SDHAF4, UBE2T, SREK1, MICA, FKBP4, ELF2, CLN5, POP4, CDC20, CKS1B, FPGS, MVD, GAS2L3, ODF2L, VIPAS39, DDX11, ARGLU1, SYNGR1, PSMB7, TRAF2, BTG3, SEL1L, CRACDL, ZFP64, RAB15, PER2, TRIM66, UBE2C, ODF2, APTX, SEC61A2, PDCD5, AGR2, RHEBL1, FAM171A1, CKS2, CDCA3, ST6GALNAC6, PACS2, C8orf82, C11orf58, ZDHHC8, SYTL1, SERF2, PDE4D, ADCK1, DEAF1, ANKRD9, ISCA1, CNOT4, BCDIN3D, MAF1, DIS3, ZFYVE21, MON1B, C6orf136, CERCAM
Column: 12885_2022_9853_MOESM3_ESM.xlsx-TXT_correlaive_gene_txt-GENE_SYMBOL
Caption: Using data sets obtained by microarray gene expression analysis and cytotoxic assay (Table **1**)  Additional file 3: Supplementary Dataset File 1. Correlation analysis data between microarray gene expression data and cellular docetaxel (TXT) sensitivity (IC50 value)

Genes (13): CDC25B, PTGS1, JDP2, ZNF584, KLK11, SYNGR1, PDE4D, RAB15, PBX3, NINJ2, STXBP1, SELENOW, RCAN3
Column: 12885_2022_Article_9853.nxml--Drug
Caption: to 3 key therapeutic drugs, TXT, CDDP and 5-FU (See Supplementary Dataset Files 1, **2**)  Screening of probable marker genes highly correlated with cellular sensitivity to key therapeutic drugsMicroarray analysisRTXTSYNGR1PDE4DRAB15CDDPKLK11NINJ2PTGS15-FUJDP2STXBP1CDC25BPBX3SEPW1RCAN3ZNF584(AGR2)

Genes (27): DLG4, ADAMTS19, PER2, DUS1L, COL26A1, ATXN10, PIAS3, VAMP3, NDUFAF5, SELENOW, BSDC1, NTAN1, PBX3, STXBP1, CDC25B, MAP7, ADH1C, POLDIP2, ZNF584, HNRNPU, GOLGA8A, NECAP2, RAB20, GOLGA2, ANKRD54, RCAN3, JDP2
Column: 12885_2022_9853_MOESM5_ESM.xlsx-5FU_cor_gene_txt-GENE_SYMBOL
Caption: first sorted out genes which were correlative in expression level with cellular sensitivity to **3**  Additional file 5: Supplementary Dataset File 3. Correlation analysis data between microarray gene expression data and cellular 5-fluorouracil (5-FU) sensitivity (IC50 value)

Genes (16): RCAN3, PBX3, JDP2, PDE4D, SYNGR1, SELENOW, ZNF584, AGR2, NINJ2, PTGS1, GOLGA8A, HPRT1, RAB15, STXBP1, CDC25B, KLK11
Column: 12885_2022_9853_MOESM1_ESM.docx-0-Gene_symbol
Caption: Japan, and LightCycler480 (Roche Dianostics). Used primers and probes were showed in Supplementary File **1**  Additional file 1: Supplementary File 1. Primers and Universal Probe Library probes used for the real-time RT-PCR analysis

Genes (5): RCAN3, CDC25B, AGR2, RAB15, PDE4D
Column: 12885_2022_9853_MOESM2_ESM.docx-0-Gene_symbol
Caption: FX (TOYOBO) as a DNA polymerase, according to the manufacture’s protocol. Coding region of AGR**2**  Additional file 2: Supplementary File 2. Primers used for the construction of plasmid

Genes (25): FST, GPR63, S100A2, HTATIP2, GLMP, DIPK1A, FCSK, PTGS1, PLTP, KRT17, HSPB1, CTNND2, KRT14, ZFYVE9, CTNNBIP1, NINJ2, POLH, ZNF69, HSPA1A, KLK11, QKI, BCL2A1, ST6GALNAC4, MACF1, S100A3
Column: 12885_2022_9853_MOESM4_ESM.xlsx-CDDP_cor_gene_txt-GENE_SYMBOL
Caption: to 3 key therapeutic drugs, TXT, CDDP and 5-FU (See Supplementary Dataset Files 1, **2**)  Additional file 4: Supplementary Dataset File 2. Correlation analysis data between microarray gene expression data and cellular cis-platinum (CDDP) sensitivity (IC50 value)

Paper: PMC9288037
